Paper: PMC12032884
Gene lists read by software from the paper's tables and supplementary files (Rummagene). Names were converted to human gene symbols, whatever the organism studied; row order is not kept.

Column: mmc1.docx-0-Gene_name
Genes (6): ELAVL1, FMR1, GAPDH, GPX4, HNRNPC, IGF2BP2
